Paper: PMC5960148
Gene lists read by software from the paper's tables and supplementary files (Rummagene). Names were converted to human gene symbols, whatever the organism studied; row order is not kept.

Column: 12881_2018_598_MOESM1_ESM.docx-0-Gene
Caption: an in-house bioinformatics pipeline. Both bioinformatics platforms applied variant filtering against minor allele frequency >0.0**1**  List of exome panel evaluated genes with OMIM number. (DOCX 21 kb)
Genes (57): MCM2, MET, MITF, MSRB3, MYH14, MYH9, MYO15A, MYO3A, MYO6, MYO7A, NARS2, OSBPL2, OTOA, OTOF, OTOG, OTOGL, P2RX2, PAX3, PCDH15, PDZD7, PNPT1, POU3F4, POU4F3, PRPS1, PTPRQ, RDX, ROR1, S1PR2, SERPINB6, SIX1, SLC17A8, SLC22A4, SLC26A4, SLC26A5, SLC44A4, SMPX, SNAI2, SOX10, STRC, SYNE4, TBC1D24, TECTA, TJP2, TMC1, TMEM132E, TMIE, TMPRSS3, TMTC2, TNC, TPRN, TRIOBP, TSPEAR, USH1C, USH1G, USH2A, WBP2, WFS1

Column: 12881_2018_598_MOESM1_ESM.docx-1-Gene
Genes (58): ABHD12, ACTG1, ADCY1, ADGRV1, AIFM1, ATP2B2, BDP1, BSND, CABP2, CCDC50, CD164, CDC14A, CDH23, CEACAM16, CIB2, CLDN14, CLIC5, CLRN1, COCH, COL11A2, COL4A6, CRYM, DCDC2, DIABLO, DIAPH1, DIAPH3, DMXL2, EDN3, EDNRB, ELMOD3, EPS8, EPS8L2, ESPN, ESRRB, EYA4, GIPC3, GJB2, GJB3, GJB6, GPSM2, GRHL2, GRXCR1, GRXCR2, GSDME, HARS1, HGF, HOMER2, ILDR1, KARS1, KCNQ4, KITLG, LHFPL5, LOXHD1, LRTOMT, MARVELD2, PJVK, RIPOR2, WHRN
